Gene lists read by software from the paper's tables and supplementary files (Rummagene). Names were converted to human gene symbols, whatever the organism studied; row order is not kept.

Genes (293): SHC1 PEAK1 KNL1 FBXL12 YTHDF1 CORO2A CAD TOM1 MACROH2A1 GAB2 RAB35 TANGO6 TMEM43 MVP ANXA5 ABCC4 SCOC VAPA ZNF706 IMMT SMCR8 HEATR6 ATR OSMR BANF1 HAUS7 ARHGEF11 CORO1B PPP1R12C PHLDB2 OCIAD2 LMNB2 STK3 GPRC5A GSK3B OPHN1 ITPR3 AHNAK2 MLF2 H2AC20 PAN3 RAD51 BAG2 CETN2 CKAP4 AGK CNGA1 CORO1C GSTZ1 SNX17 TTC38 DNAJA3 TMCO1 TNFRSF10B ARAP3 RP2 LOX FHOD3 UBASH3B GRM5 RAP1B GPN3 PIK3CA CORO2B BMP2K PACSIN3 NEXN PPP1CC MYO1C NCKIPSD INPPL1 GAK ZNF548 HEATR5A SOAT1 BECN1 MYADM MYO1B RPP30 COX6A1 GAB1 TRIM32 LRRC8C TWF2 KCTD10 GRB2 SH3BGRL2 ERLIN2 KANK2 IDI1 FLOT2 SH3BGRL3 DERL1 CCDC102A RAP2C LRRK1 CSNK1G1 PDZD11 SEC16A GNG7 ARHGEF5 FMR1 SPECC1L TM9SF3 WDR1 CLINT1 FAM162A JUP FADD NUAK1 COX7A2 HIP1 MBD3 LGALS8 MAGOH EMC2 TOM1L2 SNAP23 TOR4A MYO18A MYO5B PALM2AKAP2 EVC TRIM26 KPNA4 CHCHD3 NCOA4 CDC42 MRPL53 MAPRE2 PJA2 YES1 RFFL MPRIP TPM1 BAG5 CAV1 ITPRID2 ABCD3 EMD RICTOR GNG10 PINX1 BST2 NEFL PIK3R1 PICALM UBTF LRRFIP2 STXBP1 FMNL2 RAP1A GLIPR2 PPP1R12B ZNF185 ERRFI1 C12orf57 CCNY STIP1 EMC8 CDC42BPB ALG5 MYO1D GSN CDC123 PHLDA2 TBL2 PIK3C2A TMOD3 MIB1 TRIOBP SPOUT1 CTNNAL1 MAPKAP1 BAIAP2L1 YTHDC2 ARAP1 TCP11L1 H3C1 DBN1 ITPR2 NBEA HIP1R UACA RALB TOMM22 HPS6 PPP1R18 USP34 TRIM23 CLTA DAB2 UCK2 COASY PRR11 SPECC1 EXOSC3 MYO6 KANK1 GPC4 DNAJC16 NNT MYO5C OCIAD1 TENT4B RAB34 SEMA7A PLEC PDRG1 HTT GLCE FBXO28 SUFU LAMTOR5 MMGT1 PPP1CB CDC42SE2 EGFR LAMTOR1 PHB2 PAWR MED22 CAVIN3 MEAK7 GAREM1 PHLDB3 CALD1 SHKBP1 RALY AFDN MT-ATP6 TFPI DAPK1 CDCP1 NT5E COMMD4 CHLSN SOS2 PRKCB FER ERC1 DMBT1 MEMO1 ABCC1 PCDHGA5 BASP1 NDEL1 PRKCD LIMA1 STXBP2 WDFY3 SQSTM1 H2AC4 PMF1 SNAP91 FLOT1 MTMR2 GYS1 DSG2 PLEK2 TIMM23 FAM89A MYO5A CLTB FXR2 TBR1 UBL4A UXT RAP2B HPS3 KEAP1 TMOD2 DNM3 CAV3 HEATR1 LYN EPPK1 MPV17L2 LYPLA2 CSNK1G2 RAI14 UBQLN1 SVIL GNG12 RRAS2 MICAL3 SHC3 HS1BP3 PPP1R12A GPC6 FYN STUB1 ABLIM3
Column: MOL2-19-2833-s003.xlsx-ShcD_WT_DIA-NN-Unnamed_0; MOL2-19-2833-s003.xlsx-ShcD_PS_DIA-NN-Unnamed_0

Genes (17): ARHGEF5 PEAK1 PIK3CA PIK3R1 INPPL1 LRRK1 OSMR GAB2 KCTD10 RFFL SOS2 EGFR GRB2 GAREM1 ARAP3 GYS1 ERRFI1
Column: MOL2-19-2833-s002.xlsx-Gene_List_Input-ARAP1

Paper: PMC12515706
